Gene lists read by software from the paper's tables and supplementary files (Rummagene). Names were converted to human gene symbols, whatever the organism studied; row order is not kept.

Genes (12): AIMP1, BAX, BCL2, BIN1, GAPDH, IL6, LTF, MAP7, NDRG1, PTEN, RBM38, TRADD
Column: 41598_2023_37241_MOESM2_ESM.docx-0-Primer_name
Caption: were normalized to β-Actin. Relevant primer sequences and reaction conditions are shown in Table **S1**  Supplementary Table S1

Paper: PMC10284825
